Source: Rummagene, which extracts columns of genes from supplementary tables. Genes are given as human symbols even where the study used another organism, and not in the table's order.

Genes (10): AMELY EIF1AY KDM5D NLGN4Y PCDH11Y RPS4Y2 TBL1Y TMSB4Y USP9Y UTY
Column: 1471-2164-14-323.pdf-4-TGIF2LY

Paper: PMC3660188
